Paper: PMC13726229
Source: Rummagene, which extracts columns of genes from supplementary tables. Genes are given as human symbols even where the study used another organism, and not in the table's order.

Column: 13073_2026_1716_MOESM2_ESM.pdf-3-PD-1
Genes (10): MRC1, CD28, CD68, FAP, NCAM1, CD86, CD27, FCGR3B, CD274, CCR7

Column: 13073_2026_1716_MOESM2_ESM.pdf-7-Unnamed_0
Genes (20): CEACAM8, CCR7, NCAM1, CXCR3, MRC1, FCGR3B, PTGDR2, CD19, CD68, CCR4, CD14, CD8A, IL3RA, CD27, CD28, ITGAE, CD4, PTPRC, CD86, CCR6
